Paper: PMC6470208 (part 4 of 8)
Gene lists read by software from the paper's tables and supplementary files (Rummagene). Names were converted to human gene symbols, whatever the organism studied; row order is not kept.

Column: 41598_2019_42485_MOESM3_ESM.xlsx-Table_S5_xlsx-Unnamed_12
Caption: (http://www.informatics.jax.org/downloads/reports/index.html). More detailed information on these homologous genes can be found in Supplementary Dataset **3**  Dataset 2
Genes (713): TMEM214 LRRN1 EIF5 CSRP2 TCEA1 ARFGEF1 CAV1 CTSZ SRRM2 DNAJA1 CYP11A1 PABPC1 COA5 FAT1 PSMB1 ENO1 PNRC2 LY6E GLRX5 COPA RPL4 HNRNPK PSMC6 EPHX2 ADH1A SPOP PRDX6 CD81 PANK1 ATP5MF ESD ATP5PF INHBA HMGN1 NKTR NDUFA13 TMEM167B EIF3E PSAP RPS14 RPL27 FKBP5 RBBP7 CLIC1 GLO1 RGS2 ANAPC5 SURF4 TLE5 TCF21 TSPAN3 TM7SF2 RPL39 PFDN5 HPRT1 MRPL39 CD63 COX6C PGLS EIF3B EIF3F RPS11 GRN ITM2B FAM120A CAPZA2 PFDN6 ACP5 S100A6 PENK LONP1 INSL5 HNRNPH1 EIF3M PRC1 RPL18A MAT2A ERH TXNIP ITGAV RPL12 AKIRIN1 RPL11 TSLIG3A RPS27L VAMP8 H3-3B RPS4X RPL19 NMRK1 BZW1 ATP5F1A RPS5 MDH1 RPL36A PRELID1 MYL12B PLXND1 CCNL2 CMTM3 RARRES2 CHTOP ZMPSTE24 EIF1B ATP5MG PDIA4 AGPAT3 ATP5IF1 RPL13 RPL37A GREM2 CYGB APLP2 PAIP2 MED13 NDUFS3 MLXIP UBA2 ZC3H11A NDUFA3 CD74 MBNL2 DDOST DNAJB4 CACYBP NDUFA1 SKP1 DDX5 CNOT1 TMEM242 SRGN CCT7 RPL18 SPARC EIF4A1 YTHDF2 CCDC184 IPO5 CDC42 LPCAT3 HSPE1 DDX39B LPP TM9SF3 EIF3I MDH2 NPC2 MGST1 USP47 SOCS2 ATP5PD HSPA5 PSMA2 GPRASP1 JUND RBMS1 RPS3 SEC13 ST3GAL4 NCKAP1 OAZ1 PABPN1 PLIN5 YPEL5 PRSS35 CALM3 MAGED2 NSDHL YWHAQ HADH TMEM176B ATP11B GSTA4 CAPZB IFI27 ME1 TCEAL9 PSMD12 PEBP1 HDLBP RAB1B YWHAH PDCD5 GJA1 PPIA PSMA3 PGAM1 PTP4A1 PSMB4 UBE2I OSTC GSTM2 MRPL27 MPL SOAT1 MSMO1 PSMC2 ILK SERINC1 RPL5 C1D POLR2G PSMD2 CSN2 CHFR CCT5 SCARB1 CPE SLC25A5 CHIC1 SNRPB FADS1 RAB14 TBCA TUBA1B SIVA1 MKI67 UBE2A CHORDC1 TMED9 RPS19 NSA2 PFN1 TUT4 RPS18 CSNK1A1 NHP2 HNRNPA3 LAPTM4A TECR RPS20 SLF2 FTH1 NDFIP1 STAR SF3B5 SND1 JAK1 FOLR1 EPRS1 CD34 RPL30 ZCRB1 RAF1 TNKS2 L3MBTL2 PRKAR1A SMARCA2 NUCKS1 DDX17 RPS24 FOXO1 COL3A1 ACTG1 GOLPH3 MRAP MSI2 ATP5PO ITM2A FHL1 TXNDC17 LBR TMED10 RPS21 NDUFB9 KRTCAP2 ISCU PKDCC CCND2 RNASEH2C LGALS7 RPL41 TIMM17A KGD4 MRPS16 MAGED1 TSPO SGK1 PSMB5 NDUFS4 ACTR3 NDUFA11 PSMD1 SC5D TMEM50A HNRNPM PSMC3 ARF1 ACLY CIRBP AP2M1 ADCK5 VDAC2 MRPL13 PALLD PRDX3 RHOC NUDC HINT1 CST3 PANK3 PPP1CC PAK3 TXNDC5 CTSL RPLP0 C1QB CYP17A1 CNBP RPLP2 FDPS SFSWAP PDIA3 GAS6 SQSTM1 SNRPE ACVR1 BAG1 ATP6V0E1 SMOC2 TMEM86A ARFIP1 FUT8 ZFP1 NDUFC1 GLRX2 KHSRP ECI1 YPEL2 ATP5F1E SSU72 TXN STX5 ATP5PB COX7A2L RBM7 HOXB3 ALDH2 DBI G3BP1 ACTA2 RHOA NLRP14 MACF1 RABAC1 YBX1 AP2S1 TRMT112 CKB RERE RPL24 NISCH NASP BRD2 HERC2 CHCHD2 DCN HMGCR GNB2 CPNE2 SOD1 UBE2S ACTB RDX AMHR2 HYCC1 DDT PSMD13 RPS10 ECD ANXA2 ACSBG1 MGP TMEM178A PCOLCE IFITM3 CST8 TOMM20 COX5B MGST3 PSMA6 ETFB MED1 BTN1A1 ARHGAP29 ITM2C WSB2 RPL38 FAM162A RPL37 ARMCX2 PURA EIF5A CDK4 CHCHD10 HNRNPA1 MYL9 GRHPR CDC40 BPTF PTGES3 NAP1L1 STX12 MRPL50 UROD STK25 DYNLL1 RPS9 GADD45GIP1 STX16 MRPS21 SFRP4 PDCD2 UQCRB MRPL43 EFHD1 RPL36AL PPIB IDH1 SNRPD2 KLHL9 MRPL33 DNAJC19 ATAD1 EEF1G DSTN YWHAZ IGFBP2 CNN3 OGN TMEM14C HMGCS2 RACK1 SCD5 DYNLRB1 POLR1D PPP1R14B NRN1 SNRPG PSMB3 DHRS7 HNRNPAB STPG1 CAT RPL3 ELOB YBX3 CDIPT RPS15 CDC37 WNT4 RASD1 GTF2E2 GPX1 TSPAN31 INHA RPL35A ARPC1B PPP1CA TMED2 SCAP CIAO2B MRPS15 GREB1 CALM2 RNF130 SRSF7 CD164 NDUFA2 THBS4 CPQ RPS26 RPL36 TOMM7 PICALM HSD17B1 BTF3 FKBP7 RPL35 RPL10A GET4 ETV5 MRPS24 PSMA7 TMEM147 FNDC3B FDX1 CBFB ETFA RAN ATP5F1D RPS13 SRSF5 AK6 PSMD4 ANGPTL4 CHMP2A ATP6V1H COPB2 H2AZ2 SPTLC2 PGK1 ASAH2 ATP5MC2 LGALS1 TNNI3 USP9X RPS7 EDEM3 AIP NMT2 TMX1 HSD3B1 ECH1 TMSB4X DDX1 RPS17 PRKAR2B LSM4 HSPA4 COX7A2 BLOC1S1 TXN2 RUVBL2 SNRNP70 HSD17B10 SERPINH1 KCTD14 DUSP23 STT3A IVNS1ABP AHSA1 ZP3 ANP32A METTL5 TCF4 H2AZ1 TAGLN IRS1 PLPP1 AURKAIP1 CCT6A PPP2CA SULF2 CYB5A RPL14 ZC3H3 HNRNPL BGN EPHX1 NDUFB5 NDUFC2 SERPINE2 SDHB CALU RPL8 SDCBP CYP51A1 PRMT1 CNMD PRDX5 ACADSB TSC22D1 PPP2R5A VPS35 PCBP1 MYL12A EIF4EBP1 COL6A2 GRB10 NDUFA7 SELENOS ARPC2 ATP5MC1 RPL23 SWI5 EIF2S2 ARL6IP1 C12orf57 PIGQ HMOX1 MCRIP2 RPL26 HYPK MMP25 TPT1 ALAS1 PRDX2 RPS16 MRPL30 HECTD1 ALDH1A1 RPS27 CUL3 BRI3 UBE2D3 FCF1 TKT RPL31 PAN3 APMAP SDF2L1 HSPD1 NDUFB2 DOCK9 RNASEK EEF1D SERF1A NFIC U2AF1 EEF1B2 TFB2M NME2 ATP1A1 YTHDF1 BUD31 COX7B KMT2E SPARCL1 STT3B ST3GAL5 NDUFB4 ACTG2 DBH TMEM205 TNC HSP90AB1 AFDN JAM3 PTOV1 TNKS RPL27A SEC61G NELFE COMMD3 RPS29 CSE1L BRD3 GRB14 RPL22 ATP5MK BEX3 ZBTB7A RPL32 SCN11A NDUFA12 PPP4C PSMB2 ACTR3B FABP5 CSDE1 CLDN25 BBIP1 EIF3H MAN2A1 SET SERINC3 ALYREF TNFRSF12A WDSUB1 FKBP2 HSP90B1 RPL13A SLC12A8 ATP6AP1 N4BP2 LUM OST4 LHCGR ELOVL5 PTP4A2 RPL6 TMEM160 ATRAID MYH9 GM2A NDUFA6 LAMP1 RAB2A VDAC1 DDB1 COX8A APOE TOP1 AKR1A1 FKBP3 RPS27A SAR1A B2M TUBA1C CXXC5 CALM1 EID2 NME1 SRSF6 COX7C CLPTM1 MRPL18 RSL1D1 TMEM11 NDUFA8 NPPC NEDD8 DDX50 GSTM5 ERBIN ACADL MYLK CCNI CTSS COX6A1 RBM42 SEC61B

Column: 41598_2019_42485_MOESM3_ESM.xlsx-Table_S5_xlsx-Unnamed_13
Caption: (http://www.informatics.jax.org/downloads/reports/index.html). More detailed information on these homologous genes can be found in Supplementary Dataset **3**  Dataset 2
Genes (656): ENTPD1 GAS1 ARHGEF12 MUCL3 RBPMS SYCN RCSD1 ST3GAL1 PODXL GLP2R TMEM176B SYNM TIMP2 ADCK1 IL18RAP AQP8 C9 INA XCR1 LCE1C GUCY1B1 LYPD3 COLEC10 GPR52 GDF11 TLCD2 TPM2 IL33R CPT1B PLB1 FAT4 GPNMB DUOXA2 MPO ACHE CDKN1C KLHL6 CYP7B1 ABCC9 IRF5 CD48 TCF21 CXCR4 GSTA3 PDE8A ZYG11A PMM1 NOX1 CTRB1 SP140 STAP1 SLC13A2 LAMB3 RENBP CSTF2T CD79A CALB2 PDGFRA PAM MEIS1 SCD TMIGD1 CKB NCKIPSD MOG PLXDC2 PRKG1 IL1R1 DDO GZMB SAA1 MAL LIMS2 USP35 CALCRL PNLIP LCP1 NPL UPB1 ADGRF5 PPAT SRGN VIPR2 ASIC5 PPM1L PDZRN3 CBR3 FLNA CR2 LPL XPNPEP2 BCO1 RAB8B BANK1 EFEMP2 SLC43A3 GATM ASPN SAT2 ANKRD37 TLR8 PTPRC CCR9 GRK5 CLPS RNASE1 USP26 MMP7 PRSS1 APOE EBI3 CFH PPARG GPC6 LTC4S RCN3 GSTO2 TEX13A SLC38A5 DCN VAMP5 HSPA1B SDF2L1 SLC25A30 GJA1 P4HA1 AGT PNLIPRP1 BBOX1 SCNN1A OLFML3 LIFR BMP8B CD8B SERPINH1 PLSCR2 SCD5 ZFP37 SLC19A3 PRELID2 CD53 JCHAIN LTBP2 TEK CBS NAA11 ANXA1 PTK6 LY6S HSPH1 GPT2 RNF212 SLC24A3 GNB4 IGFBP7 GKN1 CTRL TMEM42 SLC10A2 SYMPK LAMA4 SCG2 CCL11 ACCSL FMO1 ADIPOQ TMEM47 GTF3C2 EHD4 PHF20 MNDA PER3 TTN MAB21L2 SFRP1 CDH11 GIMAP4 PILRA PLN PPP2R3A TIMP4 ITGAX FMR1NB PAQR9 DGKB ENTREP1 GBP2 INTS6L ACOT2 HSP90AA1 REG3G C1QC CLMP FKBP9 RAB3C EDA2R CHST3 MMRN2 DNASE1L3 PPIC MYH10 SCG3 POSTN ZCCHC3 PDE7B PLA2G2A CD72 SPARCL1 SYNPO2 COX6B2 PLAU GLI3 ASB2 CUZD1 GNAI1 FHL1 TGFBR3 PCDH18 ACOT1 KCNJ13 PLSCR4 ARMCX3 UCN2 CTSL FCMR LGMN ARC NRG4 ITGB3 RGS5 STIP1 GBP4 MMRN1 GPX2 SPINK2 IFITM3 DYNLT4 ABCA1 RNF133 TAGLN MBOAT1 MCEMP1 FABP4 WNT5A MSN FBP1 AHSA1 DTL ACTA2 TFF1 NUDT1 PMS1 LEFTY2 SLC2A3 CAVIN2 JAM3 ZNHIT6 P3H1 CDC42EP3 MS4A4A ATP2B4 IL2RG FUT2 MSR1 CUBN NRP1 PADI1 MMP10 LMAN2L IL36R CHAT GET1 TSPAN2 CALD1 EMCN SERPINB5 BHLHA15 SLC5A8 ARHGAP4 SEC22C NOS1 PEG3 CAPN11 PSCA CARD6 HYOU1 SLC28A2 CELA3A PDE11A IGFBP3 OGN RFLNB VIM IL21R FNIP1 FKBP5 SIRAL2 ARHGAP10 NPNT RARRES2 SERPINA12 IL23R PAMR1 CENPQ JAM2 COL6A3 GCNT1 ADH4 MLKL NIBAN1 CHST15 CNPY1 TPPP3 B3GALT5 ARK2C TMTC1 NREP HMGN3 TIFA NCKAP1L CLU MYCT1 NR1I3 HDHD3 MBLAC1 APLNR SDHAF3 MAP10 PTF1A TNC TNFRSF12A TAT ENG IFI44 FGF7 TSPAN6 CTSE PSMB9 TMPRSS15 MX2 PBK KDR DMPK SULT1C2 ITGB7 DBP PDIA4 CSF3 CCL5 MYH11 TINAGL1 COL1A2 GPX8 PYROXD2 CSRP1 PER2 TRMT13 KCNJ1 KLK1 SLC44A2 LCE3A CNN1 TMEM204 NEXN TREML4 LAMB1 ADAT1 RAB30 LBP CILP CCDC80 PRSS2 A4GNT ENPP7 TH RGS1 SCARB1 RPP25 GUCY1A1 EGLN3 POU2AF1 CRIP2 TGM5 MYL9 TST TMEM81 MAGED1 HTATIP2 EPHA7 CYBRD1 PGM5 MMP13 COPZ2 BMP4 PTN CYBB C1QA GP2 CD4 IFITM1 PLVAP BMP5 SNTG2 GJB5 ENPP2 ESM1 SGCE PLA2G2F TUBB6 ADAMDEC1 SERPINI2 PLOD2 KCNMB1 EPHX3 LIX1 CPM PARP3 COL3A1 BMAL1 NUDT11 SERPING1 BEX1 DES MGAT4C NUCB2 ALPK1 FOXD4 GKN2 C1QB VEGFD CP RBMS3 EREG COL1A1 CEL NFIL3 ARHGAP6 MAT1A TRIM50 LTBP1 PLAG1 BAAT HMGCS2 NRN1 ACTG2 PTH2 RNF125 CCP110 DPT TAP1 ADGRL4 THRSP PTGS2 PLA2G4A TEX38 ACOT11 TUBB2B NAALADL2 UPP1 DUOX2 PPP1R14A GPR18 RIPK3 TCAF1 PLA2G7 EDNRB HHIP CELA2A CRELD2 THBD PDIA2 MMP2 LY86 SLC16A13 INPP1 AIM2 CD34 DEFA1 DACT1 ANXA5 IGFBP4 SLC1A3 KLHL23 ITGA9 ANGPT4 EFHB PNLIPRP2 ART3 AQP3 PDLIM3 TUBB2A PLA2G1B PFKL TPH1 ARHGAP24 RNF208 ANXA10 FRAS1 SLC40A1 MS4A1 CSF1R CPA2 CHRAC1 PLS3 CSF2 GRAP2 BGN GIMAP6 KMO NID1 DTNA STC1 CPA1 PRICKLE2 ITGAM AREG TRIM13 SAA2 PCP4L1 ERVW-1 IL7R HSPB8 EFEMP1 PCDH19 TM4SF1 ACSM3 EHD2 DEFA3 SUOX FOXF2 GCG RMDN2 ZBTB16 GREM1 APH1B CFAP74 GML ECM1 DSCAM TMED6 ALDH1A2 APOA5 NOS2 NBEA THEMIS2 THBS1 KLRB1 CPED1 IFT27 PCP4 HP TPPP SPARC PLD4 CD79B WWC2 ALDOC LPCAT2 SLC38A11 PDPN FLVCR2 KRT16 PRRG4 CD6 KCTD7 FLT1 PLPP3 STING1 PECAM1 PCSK6 ANTXR1 MYLIP CXCL13 FERMT2 ALDH4A1 CHRM2 CCNB1 CAP2 CSRP3 XYLT1 MAP3K20 FN1 XXYLT1 COL14A1 TRPS1 GGH CAV1 RRM1 DYNLL1 DEF8 SESN2 LY6D CIRBP UBD SCN7A CAV2 TMEM184C ANXA3 CNTNAP1 SSTR5 MCOLN3 ASF1B PFKFB3 SLC35E3 CPB1 SPO11 PRLHR CAPN2 HOXC8 NUPR1 IL1B FABP6 MADCAM1 IAPP PIKFYVE DEFA6 HTRA1 CLEC6A IGFBP5 RFESD GNG11 SLC25A4 SMARCD3 PGRMC2 TDRD12 ALDH7A1 MUSTN1 KRT77 ABCA9 SYCP3 USP43 TFF2 LOXL2 CRYM LAMC1 TSPAN12 RERG TCEAL8 MYEF2 PDK4 SLC6A14 CD93 CD3G NR0B2 PDGFC ARHGDIB TGFB1I1 HOGA1 REEP5 SLC5A6 KRT5 SLC13A1 COL6A1 ZC3H12C SP100 USP2

Column: 41598_2019_42485_MOESM3_ESM.xlsx-Table_S5_xlsx-Unnamed_14
Caption: (http://www.informatics.jax.org/downloads/reports/index.html). More detailed information on these homologous genes can be found in Supplementary Dataset **3**  Dataset 2
Genes (440): DLK1 COPG2 CALB2 CSGALNACT2 PDK4 LRRN4 SLC18A2 TWIST1 GZMM ANGPT1 IL7R TNFSF4 CDH1 MTFP1 EFEMP1 QSER1 GPR174 HYCC2 BLM KIF5B NR2F1 SPINK8 VGLL3 STARD10 AIM2 ALOX12 GNAZ FLRT2 ENO2 UBE2V2 FMNL2 KRT33B KLHL29 LRRC58 PTX4 OSR1 CADM4 TRPC6 LRRC75B SLC6A9 FHOD3 CXCL5 RBM46 IBTK UPK3B SLC35D3 CD69 RSPO1 NCR1 PLA2G12A SEMA3D NDUFB4 KCNJ13 ASPA MOB1B RGS18 LPL MLANA REC8 PFN2 TESC CDC50A GPRASP3 PCDHB3 KLRC1 CDH11 CASS4 HPGDS FAM199X CAPN3 VEGFC CMA1 ASB11 BAMBI CXCL2 ATP6V0D2 ZGLP1 EPX DAPL1 RASA2 TYR GP5 PTGDS GASK1B L3HYPDH RNF138 SLC6A4 NHSL2 AP1M2 IL7 OSBPL8 RNF180 DLG3 SH3BGRL2 TRIM10 HNMT DPT F3 GPC3 TGFB1I1 PLXDC2 GP1BA ABLIM3 GP2 SOCS6 PHACTR2 RAP1GAP RNF128 CRISPLD1 MBOAT2 C1QTNF7 WT1 TRIM63 TSPAN33 HMGB3 TUBB2B SOWAHC TASOR ACTR3B IFNA1 TNIK ABI3BP XDH SLC36A4 MAB21L3 NLK HAL HCRTR2 ADH1A SEC14L2 KLF1 TDRP DHRS11 SPP1 VAMP7 RNF152 IDI1 LRRC75A ITGB3 PDGFRB ATP8B1 MNS1 OLFM4 RBPMS2 PALM2AKAP2 NPY PMAIP1 BRWD3 AICDA XK HOMEZ PROKR2 EFCAB7 GCHFR LCE3C GPNMB ADAMTS16 FBXL2 UBTD2 SERPINE2 CTBP2 ITGBL1 SUCNR1 UHRF1 RHD MATN2 COLEC12 PMEL TSPO2 LY75 TSPAN12 PGLYRP2 FAM110B LY96 CFH CLCN2 SLC25A23 FREM1 CCKAR TMEM170B IFT74 CRIM1 GRAMD1C SLC25A38 DENND4C BICRA GSTA1 ALDH1A2 RAB27B ACKR1 ZFYVE16 POLE BNC1 LY6K GNAI1 RAI2 TEX15 LDB2 RGS13 ITPRIPL2 CASP12 CD27 BEX1 DPY19L4 ARL6 RHOJ ALDH6A1 LUM ANKLE1 AGMO CSRP2 LRRCC1 TPD52L1 ID4 KRT222 TMEM47 PDIA2 IGFBP6 ARHGAP20 FNBP1L SPIN4 FANCI ST18 CHP2 IGIP TPPP KAZALD1 SNX13 SLAMF1 DMXL1 H4C8 FN3K PCP4L1 ST8SIA5 RO60 ADGRB2 CAVIN2 CASP8AP2 IGSF6 PABPC4L KRT19 VWF MMP12 GP9 TMEM255A C3AR1 KLK4 MGP MFAP3L TIMP1 GZMA RALY BAIAP3 CENPN SEMA3C ESPL1 ADGB LYSMD3 FEN1 CRISP3 MMP13 ERMAP TK1 NRGN MS4A2 INSIG1 CDC6 CYP51A1 ARG1 COL8A2 KRT5 HSPA1A DTL RHOU ITGB8 SLC7A8 SLFN12 CXCL17 EMCN CENPM KDELR1 WTIP DCT PXYLP1 RND2 LRP4 B4GALT4 KLHL7 PDE5A RBBP9 ANK1 ICAM4 ARHGAP6 CLEC2D CSRNP2 LGALSL FMO5 SCARA5 PLEKHS1 LYVE1 MEX3D JDP2 WNT5A SLC7A5 ABCG4 CCNE1 EPPK1 KCNN3 MAX EGR2 ACTL7B PPP1R14A BCL2L15 PKIA PHLDB2 EPHA3 NXT2 MSLN FCER1A ARMCX1 NR2F6 ITGA6 PTGIR ASNS THRSP TFPI2 BAIAP2L1 CPE GCA GUCY1B1 TRAT1 PRKG1 PKHD1L1 PREX2 GBE1 MCF2L GPR34 S1PR5 HERPUD1 TUBB1 OGN ZFP62 LRATD1 CXCR6 GMPR MEX3B NBEA TMEM35A TYRP1 CEP170 CCNJ DSEL SLC38A5 IRAG1 KLRD1 PDP1 CFD SLC43A1 B3GALNT1 OLR1 PRG4 RRM2 WDHD1 CLEC5A FNIP1 HEPACAM2 PLA2G4A MBTPS2 EYA2 KLF4 ARHGAP5 SHROOM4 KEL CDO1 SLC39A4 MMP19 ORC1 EML1 OIT3 SERTAD4 SH2D1A SCG5 NR1D1 GPM6A PKLR KLHL4 ADIPOQ LRP12 GCSAM GDF10 MOGAT2 TMX3 CLEC1B ZBTB41 PGM2L1 TMEM178A PRG2 DSE SARDH ATF3 TREML1 DHRS3 MGST2 VSIG4 CPA3 LEF1 COL3A1 GGH SIGLEC5 NBEAL1 CD200R1 BPNT2 WIPF3 PHLDA1 PDPN PRG3 SERPINB2 YTHDC2 PABPC4 CSGALNACT1 TRAPPC2 NOTCH3 CDH2 SEMA3G DMKN SLCO4C1 GFI1 MMRN1 CD2AP CHTF8 GATA3 FXYD6 IL6 ALG13 FABP7 RNFT1 F5 HSPA1B CHM ESM1

Column: 41598_2019_42485_MOESM3_ESM.xlsx-Table_S5_xlsx-Unnamed_15
Caption: (http://www.informatics.jax.org/downloads/reports/index.html). More detailed information on these homologous genes can be found in Supplementary Dataset **3**  Dataset 2
Genes (1934): CCT7 RPL22L1 SMIM13 CMAS RTN1 RSL24D1 SDC4 RPL23A MPPED1 CYP46A1 KCNB1 CAMKV MICOS10 LGI1 CDK5RAP3 AMPH TMEM128 MT3 PRMT8 MBP LAMP5 FAS GNB1 NEDD8 CHST1 FAM131B STMN1 MAN2B1 HSPA8 DDN P4HB NDUFS5 TSHZ3 MAP7D2 ZRANB2 UBE2S DNAJA1 RPL7A BCAP29 NDUFA8 GNG3 SERINC1 SH3BGRL FA2H OCEL1 BASP1 KCNA5 SQSTM1 SEZ6L2 SUGP1 ARL8A FBXO34 ITGAM ABHD17C BTG2 IRF7 YWHAZ MYO18A ASTN1 RPS2 HAGHL ORMDL3 TRAF3 CRYBG2 ACOT13 PAIP1 RNF7 ATP5F1E SLC17A6 RPS21 NDUFA12 CCNDBP1 PSMD14 CAP2 SLC35B1 ARHGAP44 PKIA HMGN3 ACOT7 GRM5 RANBP9 KIF5C EMG1 NHLH2 GBP3 TOMM20 ARF1 IFI27 S100B UQCRC1 PLCXD2 AKR1A1 RAB6A USP18 DDX4 CLTA ARPC3 NAXE C3AR1 CDC42SE2 BAG1 ATP5MC1 NPTXR INO80C H1-2 COL11A1 SMG7 NDUFB10 RPL6 TAMALIN AGMO GDI1 MPC1 CACNB3 B4GALT6 MAG NNMT ACKR3 ENDOD1 ATRAID CSTF2T HCFC1R1 CHCHD2 RAB2A ARF3 TANGO2 FOXJ1 CSTB TKT STRN4 HAPLN4 AP1S1 ITGB2 TMEM50B ITM2B PGP TNNT1 GABARAPL1 MKRN3 DDB1 NRCAM CADPS UBE2E3 FADS2 NDUFAF2 NR1I4 CYCS ZBTB11 CPLX3 HAPLN2 OSBPL1A PSMA2 GABRB1 EMC2 HEY2 BCO2 TMEM117 C1QBP ID4 TSPYL4 TCEA2 GATM ATP5PF PFDN6 MAPK8IP2 ABHD8 ARRDC3 HSPB1 SHANK3 SNCB COX7A2L ATP2B2 NEUROD1 VAPA FBRSL1 GRSF1 LAPTM4A ALDH1A1 RPL21 ADGRL1 SELENOP AKIRIN1 MAGED2 HOMER1 LONRF1 DUSP6 MEX3B MAP1A CAMK2A MOB4 TRMT11 RPL36A USP11 CALN1 ALDOC TRAPPC8 ATP6V1D MYZAP TCEA1 SGSM1 STX12 PJA2 SYT11 APOA1 VIM PSMA4 ESYT2 KIF1A CYFIP2 DNAJC12 SUB1 SNX3 PRDX2 PDPK1 HSPD1 ANXA6 CDK5R1 MLF2 DDT TRPC3 REEP5 ALAD RABAC1 RTN3 CLSTN1 ATP1B1 GPRASP2 ENPEP ATP6V0D1 MOG PDP1 DMRTA1 CLEC10A CALR IGFBP5 SORL1 EIF4A2 NDN ADNP STK25 BRINP1 SUMO1 COPZ1 TMEM256 VMP1 ARL8B NDUFB8 MAMDC2 SLC25A4 IFIT1 RASGEF1B U2AF1 CD81 NEDD4 KCTD13 RCAN2 ADAM12 CPE PTP4A1 USP33 PLPPR2 VPS35 SUCLA2 ADIPOR2 PRL MAGEE1 PIK3CD BAP1 RSRP1 CCDC85B DRAP1 SPP1 VGF CNN3 RNASE6 PSMB5 AGPAT1 ARMC5 ANKRD46 RAB14 POU4F2 PMCH PRKACB PARK7 ZDHHC14 CPNE4 MGAT2 SMAP2 PIP4P2 SRP9 LMTK1 RAP2A PCSK1N RRAGA ASB8 SYNGR3 TMBIM6 SNRPN IFI44 RAB3GAP1 LY6S MSANTD1 PLTP NDUFV1 BHLHE22 TCEAL3 EGR3 PSMB7 HSPA4L PPIB EXD2 PRKCB EMC6 FBXW7 ITPKA NDUFS1 ISCU OOEP RPS23 FKBP8 JUND PPP1R1A NRXN1 LDB1 MRPL16 LSAMP GPM6A APOO ATP5PB H3-3A GPX1 PTMS NUDT10 NDUFA7 GNG13 TSPOAP1 RASL11B ELOVL2 GABRG2 STMN4 GPR158 MYCBPAP MAPK3 STMN3 HNRNPH2 GSN CCK LMO4 CCDC126 SLC25A18 BEND6 HACD3 OCIAD1 KLHDC3 RPL35 KNDC1 RPS18 IQSEC3 PDE2A SOSTDC1 NDUFS3 YPEL3 UQCR11 HMCN1 MAP2K1 DHRS4 CLSTN3 KLHDC2 RAC1 SNURF CCP110 PMAIP1 NCKAP1 EEF2 PNO1 RPLP1 CBX6 PRPF8 LGMN EDF1 CHTOP RPLP0 RAP1GAP NFE2L1 RPL5 DMRTA2 C1QB ATP2B1 EIF5 PTPN20 TUBB2A CHCHD10 PABPN1 ATP5MC3 TMEM14A TRUB2 CD300LB PLPPR4 EN2 SLC25A28 PRKAR1A APBB1 HSP90B1 DSP PLK2 PRPF19 ATP6V1E1 METTL9 MARCKS PARL PDE1B SCP2 LAMTOR5 HK1 PGRMC1 ATP8B1 UQCRB LYRM4 PCBP1 AURKAIP1 CCDC122 SLCO1C1 RHOV GLRB RNF145 NDUFA9 FTO LDB2 ZFYVE21 CYB5A CSRP1 PLGRKT PTPRZ1 SPOCK2 FCHO2 PPP3CA SNRNP27 LPCAT4 SPTAN1 PF4 PALM OAT CPLX1 PYGB SMAD6 MAPK8 P4HTM DAAM1 STX1A TRIOBP SLC6A7 EEF1B2 CD200 A2M PTGDS OLFML1 TLE5 NSFL1C IRGM ALDH2 IVNS1ABP LHFPL6 CDK16 ASIC2 PSMC5 TPBG CCN2 IK SCG2 LPXN CPEB1 RPLP2 RPS20 EEA1 SPR UBL5 ARC APOE MAP2 MPP4 PDK4 SLC30A9 MUL1 LAMP1 TSPAN13 TRRAP SRSF7 SPCS2 DHX15 SWI5 DYNLRB1 ATXN7L3 PLCL2 ETNPPL COX8A MRPS34 TRANK1 NPDC1 FNTA CGA FNBP1L FHL1 IRF9 NDRG4 LUM ARHGDIG TIMP4 SHC3 HNRNPC RNF167 SAT1 PTPRD NTSR2 CELSR2 MEX3D CADM4 RGS8 ELMOD1 TMED10 RAB15 TOB1 FUS NDUFB3 LILRB4 ARPC4 MAP2K6 CDC42 SRSF2 FKBP4 CACNG3 MID1IP1 DLX1 TRAPPC6B NECAP1 MAL MED21 TET2 PSAT1 FBXL16 AK1 NSG1 KHDRBS3 GPC1 ABHD3 WASF1 MAPK1IP1L LCN2 NDUFS7 MRPL2 CRYAB RPL34 UBA1 HNRNPL LSM14B AP2M1 ANTKMT FUT9 SCARB2 DBI FAM53C CD52 CETN3 PCBP2 WBP2 ZMPSTE24 STMN2 CACNA2D3 PRRT1 GNG7 RPS27 ACER2 BHLHE40 YWHAE SECISBP2L LY6H DMAC1 TMX2 ATP1A3 APOA2 R3HDM2 CHGB SERPINI1 PPP1R9A HSBP1 ARID1A BRK1 CLNS1A GABRA1 EPC2 PPP3R1 KLF10 WFS1 RPL11 FSCN1 FOLH1 UAP1 GPR162 AP1S3 TMIE TMEM151A P3H4 IFIT3 DDRGK1 GRIK5 RPS15 TRAPPC3 COX7A2 PTTG1IP EIF3D VAMP1 ANXA5 LZTR1 MGST3 GPR17 XPC SNRPE REC8 UNC80 AK5 CELF5 RBBP7 H3-3B SLC12A2 SLC35E2B RPSA RAB28 IFITM1 DUSP14 SPATA7 CLK4 DNAJB1 SRSF3 CCNL2 CAP1 GALNT9 DDAH2 HPX VPS28 RPL36 OSTC UBE2E1 SLC11A1 HIGD2A ARL6IP1 TTC3 RPA1 FKBPL IRF8 LIN7A PRPS1 SELENOM RPS10 SELENOW SP3 RGS7BP ARHGDIA CREG2 COX4I1 ALAS1 PICALM ADCYAP1 RNF187 PCDH8 TSC22D1 TMA7 CDH11 SPOP NDRG3 TRIM9 SMIM3 PCDHB3 UGCG TPPP3 AGPAT4 EPAS1 FLI1 KCTD11 PLS1 LMCD1 CLMP MTCH1 SLC25A46 ENC1 SLC2A1 ESM1 STXBP1 GSTP1 SLC38A1 ZDHHC22 PSMC3 RPL10 EXTL2 GGACT NRSN1 PARP12 WDR1 CAPRIN2 CALB1 PLEK OLFM3 ZC3H15 VAMP2 FAM181B CAMK2N2 PINK1 RNLS MANF RPL28 SREBF1 PSMD8 IMP3 MGP CAV1 DAD1 TMEM234 DEGS1 ADPRH INA PTPRN2 GORAB TUBB2B DMTN CNTD1 CRH PITX2 SLC17A7 PTPRN PACSIN2 IQSEC1 GNAI1 NBEA DYNLL1 NGEF HDAC8 RPL13 BSG MAP1LC3B CIRBP PLEKHD1 AAMP MYADM COX6A1 CTXN1 JPT1 FEM1B LRRC4B PCDHB11 GPM6B TMEM245 CTNNA1 ENO2 RAP1GAP2 SNCA LY86 FAR2 SLC25A5 HPCA CLTC DBP GLYR1 PHLPP1 CIDEB ATP6V0C DARS1 CST7 HSP90AA1 LRIF1 HPCAL1 IMPACT NRGN GABRB3 DCTN3 WDR7 GPS1 TIMM44 COX6B1 DCLK1 SNAP47 RPL7 NME2 ITPR1 TUBG2 BUB1B TALDO1 RELN MCTS1 SVOP UBA52 NSMF GABRA6 PLA2G5 SLC39A1 PLA2G7 PNMA3 PDIA3 TUBB WSB2 SIRT2 VIP PPP2CA OTOG SH3GL3 CCL3 ADCY1 THRA EGF CBX3 PCDHB9 BTBD3 PPM1A SH3GLB2 MSMO1 PAIP2 PPP1R1B B2M ANXA3 SLC36A4 VSTM2L SLC6A4 C4B HACD1 GLRX5 SLC25A16 LMAN2L HS3ST2 TTC9 ASB5 OAZ1 RPL15 TUBB4B DDX3X PHYHIP THUMPD1 NDUFA5 KCNAB1 MMD2 USO1 ITGB8 VDAC2 PSMB6 CTBP1 SNRK DPYSL2 ELOVL5 EPS15 GRINA GRM4 NLRC5 RANBP1 PFN2 ZC3H6 CELF4 NDUFS8 GPR37 HSPA1A QRICH1 OLIG1 RCN2 ATXN7L3B GJA1 VCP RPL41 HNRNPA2B1 TIMM17A PNOC GNG10 DENND5A RNF208 ZFAND1 RPS6 EMC10 KCNT2 PPP6R1 FRRS1L MYH10 NUDT11 SH2D5 LGALS3 RPL12 H2BC13 SST FOXG1 VPS41 TSPAN2 FCF1 CCNB1IP1 CSF3R PRDX6 C3 IDE RAN ATP6AP2 TMEFF1 GJB6 MAPK10 RPL18 COX14 SYNPR RAB18 ZC2HC1A PPP1CC GMPPB LDHB OTX2 CMTM3 CCT5 RPL4 ATP5IF1 ANAPC13 SYT1 PRIMA1 PRMT2 BTBD1 CD63 ACY1 PKP4 SLAIN1 RPL19 SMIM15 SLC66A3 SNRPD1 RPS24 ALDH5A1 ANKRD50 TSPAN17 SLC38A5 SLC1A6 TTR GPRASP3 SLC27A2 GPX4 TIMM8B GSTM5 SGTA GNAI3 HOPX MIF NEFH MLLT11 KBTBD2 AHCYL1 SGK1 ARPP21 GAA ATP2A2 CLPTM1L TSPAN12 RASD2 GFAP SCD5 DYNLL2 NFKBIA SERPINE2 UBE2D3 CISD1 CNTN5 CALM2 SOX17 SUCLG1 SMDT1 MED30 HPCAL4 PREPL ALB UBIAD1 ZNF445 MYOC TSPAN7 DIRAS1 PTGES3 NDFIP1 H2AZ1 GSTM1 MAST3 RPL13A POLR2L COXFA4 NDUFB11 BUD31 GRIN1 LGALSL PCLO STIP1 SEC23A PDAP1 VEGFB HSCB COTL1 RPL38 COX6C TSC22D3 STT3B PODXL2 PRKACA DBNDD2 ADGRB2 RPRM STK32C AXL TSC22D4 UBTD2 KCNA1 NEFM ATIC PLEKHA1 HTRA1 CYRIA APLP2 PSAP HSPH1 ARGLU1 ATP5ME IDH3G SV2A ATL1 SCN4B NIPSNAP1 CALY SYT4 MIEN1 PPP5C RPS15A RECK ZMAT3 NRBP2 BIVM HDGF HSPA5 XBP1 RAB3B ITM2A RPS8 DLG3 IFITM3 MAGED1 PALD1 UBE2Q2 ATP1B2 PHYHD1 HMGN2 PLEKHB2 ZIC1 PEBP1 KLHL9 DDX25 CYB5R2 GNB2 AVP HEXB MEX3C ASB3 NAP1L4 GSPT1 MRPL20 FKBP2 NOMO1 LAPTM5 CSPG5 LANCL1 NSF FLNB RPL32 INPP5A ATP6V1B2 PDCD5 ATP1A1 EIF1B PLD3 SCRG1 CPEB4 UBC SLC16A1 TUBGCP2 RPL37A SCOC TCP1 UBE2D1 MFGE8 CD300LF AP3S1 RHOQ AP1B1 ISG20L2 DDIT4 SCD GDA CEP19 HSPA1B PLPP3 NREP HNRNPM PPWD1 APOC1 EMD EEF1G IGFBP2 TCEAL5 HMGB1 PGBD5 APP ARMCX1 ZNF423 UCP1 GUCY1B1 FAT3 MAP7D1 DAP3 PCDHB7 FAM171A1 PDE10A STX7 DDX5 ATP6AP1 ARL3 TLR2 NMNAT2 HMG20B LRRC58 PKM ZC3HAV1L TOX3 BRI3 RPS16 SIGLEC5 FAU RASGRP1 ITM2C MAPK1 NEFL SH3GL2 IGIP JPH4 AGT TUFM CALM3 CCNI GABARAP CDK5R2 GBP2 GORASP2 GOT2 CBLN1 RBFOX3 PPME1 TMEM59L FOS VSNL1 LITAF MORF4L2 RPS26 ZFHX4 RHEB GLUL ZBTB18 CASP12 FAM221A BEX3 SLC22A4 BTBD10 HNRNPA0 MPDU1 CYB5B ERO1A PSMD6 CFL1 TMEM147 AQP4 COP1 TMEM121 RPL3 HDGFL2 SEMA4F RNF10 CALCR COX5A RPL9 ATP5F1D USP5 SYNE1 CHMP2A PUF60 PLIN4 TM6SF1 SNX10 PNISR CDC50A PCP2 DLG2 SNCG PARP9 MORF4L1 RPS27A MPEG1 PTN NDUFA6 HMGN1 PRKCG RPL8 DUSP1 TGM2 MRPL43 CANX SFXN3 FAM81A FKBP1A PMP22 AMD1 S100A8 TTLL7 GABBR1 NDUFA13 CNP ALDOA NDUFA2 MAT2B HPRT1 MEF2C FAM107A UQCRC2 RGS4 PJA1 NR2F1 NSG2 DYNC1I1 NKIRAS1 FBXO6 OVGP1 RPS9 NAE1 SEC62 ATP6V1G2 DHRSX NEK9 RIDA PPP1CA PPP2R1A CTSD TPH2 TACC2 PLD4 FAM76B CDIPT CCKBR BCAN DIRAS2 HJURP CALB2 SCG5 ARID1B ANK3 PRSS12 CDK17 CCT8 MTRF1L PRICKLE2 PPID PIGP COX7C RND2 SGTB HNRNPA3 ATP5MK ENPP2 CMTM5 MMD DGKZ SNX16 BCAP31 PSMD4 CHMP4B ITGAX CLEC7A PAK3 LASP1 PCYOX1 CALM1 KCTD12 ID2 CHMP5 SNPH NDUFB5 HSPA2 IL33 PNMA2 CLIP3 SQLE CSNK2B LGALS3BP APBA2 INTS2 NOP10 CD48 KCNJ10 CERS2 DSTN STARD3NL YWHAQ COX5B TUBA1B MAF1 SYBU SPTBN1 ZFAND4 LYPD1 RPS19 PAM NAP1L5 RALBP1 EMC3 CHN1 ATP6V0B AFTPH CLK1 PRDX1 USP2 PCNP EPS8L1 PCBP4 DAPK1 FGF13 EIF4G2 NDUFS2 DNM1 PNKD CASP9 ATP5F1B H2AC20 MATN4 CNTN1 DCTN5 UBE2G1 RNF5 HEY1 GRIA2 DMXL2 ATP6V1A S100A16 KCNAB2 NARS1 SLC3A2 PSMA5 PDXP GRIA3 CHTF8 FABP7 ATP5MF KALRN SPHKAP CADM3 ATP1B3 ACKR5 RBM28 RPL24 BAALC NAALAD2 SLC6A1 CGGBP1 SOWAHC NPAS4 SPARC ABHD14B CCDC32 SAA1 RPS17 PSMB3 JUNB TSPAN3 ARHGAP33 CNBP BNIP3 NAPB WIF1 MFF CHORDC1 PDXDC1 TFDP1 PRR13 LRG1 RHOB GPR84 ZNF483 CHN2 SIPA1L1 TRAPPC2L RAC3 ADSS1 CLIC4 ARL6IP5 GPLD1 NELL2 SLC2A13 TAF13 PTMA NLK SNAPIN RPS11 TTYH3 ATP5F1A CYFIP1 GABRB2 RPL26 LSM2 QDPR LYNX1 SRP14 DUSP26 DNAJB2 UTS2R TXNDC12 NPTX1 PPM1E PRDM4 KIFC2 NCDN FTH1 PFKM DNER RPS25 CSGALNACT2 SEMA6B RGS17 PPM1B ACTG1 TTC9B TRIM32 RPL31 PPIA CSNK1G3 MCF2L RNF14 GDE1 SPARCL1 PRR3 CTNND2 BBS5 ATP6V0E2 SGPP2 ITIH3 RARRES1 PHYHIPL PACSIN1 SLC15A3 ANAPC5 TMSB10 PGK1 SKP1 FGB NR4A1 RTKN2 DNAJB14 GPR37L1 NEGR1 ASAH1 PHC2 ENPP5 SYP ATP6V1G1 NPY NDUFC2 PTTG1 TPT1 SNN FBXO21 RAD21 ROMO1 COLEC11 DKK3 CCDC71 SARAF RPL18A BRSK1 KCNF1 ACO2 RBFOX1 AMPD2 RPL35A EIF1 SLC25A23 ZWINT NNAT PAK1 C1QC WNK3 TAGLN3 GABRG1 RPS14 PVALB CHUK DDX17 COPS9 TCEAL9 E2F6 NDUFB9 CAPZA2 GDI2 INTS6 SNAP25 FLVCR2 P2RY12 ALDH3A2 CYC1 SRRM2 GAP43 FBXO2 NAPG FAM32A LXN POLDIP2 MPND PTPN11 CTSB CYP2E1 NAP1L2 TMEM130 PAPOLG DZANK1 G3BP2 SCRT1 BEX2 CNIH2 FOXC1 MED27 RNF115 ASPA LBR RESP18 CAMK2N1 RRAGC LRP11 FLYWCH1 ENSA NDUFA1 SPTBN2 RAB20 MAPRE2 CENPB YWHAB SDHB KIFAP3 SLC6A17 ASB4 DYNC1LI1 VDAC3 TBC1D10B NCEH1 SLC4A10 CACNB4 PON2 POMP UBE2B PRKCZ TRAPPC11 RAB6B ARHGEF4 YPEL2 RPS27L HDAC2 IGSF21 PGM2L1 ELFN1 LMTK2 CCT6A TMEM230 RBM3 RPL23 GRIA4 NDUFB6 TMEM132A PGAM1 NDRG2 OLFM1 PRR18 PANK3 YTHDC1 PPP1R37 DNAJC6 SLC6A11 CPNE6 GNAS BTG1 ARMCX5 NME1 OXCT1 UBA5 RPL27A RTP4 PURB PLS3 CPNE5 SLC32A1 GPBP1 NDUFA10 CTXN3 PABPC1 UQCRH ABI2 PDIA4 PLP1 RPS7 KCNK1 UGDH SLC6A6 HYCC2 SLC24A3 FHIP2B NYAP1 FABP5 MDH1 SNX17 LZTS3 ISCA1 CSDE1 NAA38 RAB5C NPTX2 DAZAP2 MYL6 TST IQCF3 ADD1 CELF1 MTMR6 SHROOM2 SEC24D FEZ1 TMCC2 ATP5PO R3HDM1 CD9 PON3 UQCRFS1 ALDH6A1 PSENEN ELOB CNPY4 ABHD12 NDUFC1 CWC15 CASP2 KLC1 VWF FCER1G TUBB4A TUBA1A TDG GLUD1 PRDX5 S100A9 NUDT3 FAT1 EXPH5 PLSCR2 TPI1 CADM2 TRAPPC2 SCN2B RPL39 RAB5A HP1BP3 UBB MOBP SHISA4 TLR3 MCFD2 SLC25A22 ATP5F1C SV2B LARP4B LMX1A VAMP4 SMIM19 TIAM1 DYNLT3 AP4S1 LDHA RPS28 CDK2AP1 ATP6V0E1 MINDY2 DNAJB9 USP45 USE1 HAX1 AKAP11 CAMK2G SCAMP1 TMEM178A TECR CACYBP CLU GPR61 RPP25 HSP90AB1 SCG3 BCAS1 TYROBP VTI1B APPL2 SULT1A1 FAH YIPF2 SLC12A5 SENP3 DPY19L4 TPPP ADM BEX1 RPS13 EIF3F DCAF7 EIF4H ARPP19 UBA2 NPTN PITPNA MYRIP RIMS1 DEK UCHL1 ACTN4 TAF1A CLDN10 SMARCA2 EEF1A2 ACTB ERH NPM1 SLC16A4 APOD PTK2B RETREG2 RHOA SLC7A10 TRA2A CAMTA2 TPRG1L CRTAM PFN1 HERPUD1 NPY2R ACLY UBE2N ATP5PD TXN NR1D2 CREG1 SULT4A1 RBM45 ZBED4 CUEDC1 VSTM2A TENT2 DHX35 MINK1 NOCT RPS5 SCN1B SBK1 RANGAP1 CRIP2 HCK RAP1A PPA1 GAD1 RAB3A FXYD1 PCP4 GSR APLP1 KLHL2 PRXL2B RAPGEF2 EEF1A1 CLDN11 PPP1CB FGA PCDHGA10 ATP6V1C1 ITPRID2 CAPZB SERF2 PRNP RPL27 AKAP12 TMEM50A ZCCHC18 IER3 KIF5A NRN1 RPH3A LRATD1 RPS12 COPZ2 NACA MARCKSL1 HINT1 UBE2V1 C1QA RPL17 CX3CL1 NDUFA3 ACAT2 EML2 GAPDH MRFAP1 MYL12B DDAH1 RALYL MID1 GOT1 SRP19 RHOJ MBOAT2 B3GAT1 GHITM CAMK2B WIPF3 PRMT1 ANG NPY5R PENK CDK5RAP1 SKIL SRSF5 FGFBP3 ANP32A PYCR1 PIGQ SOX8 RNF11 UBL3 CTSS PPP1R17 CKB HIVEP2 WDR6 PEX12 B3GALNT1 LMO3 TATDN2 KCTD21 GOLGA7 GNAZ SYT16 CYP4X1 RPL36AL DTNBP1 MAP1LC3A ECHS1 STRN3 TUBA4A ABAT NDUFB4 DAGLA SLC22A17 NCALD CST3 OGT SUMO3 HMGCS1 CBFB TBCA LAPTM4B MTPN AMFR RPS29 RASGRF1 CTNNB1 ICAM5 COX17 SPCS1 NDUFV2 MAT2A RPL10A MDH2 ATP1A2 RAD1 MACROH2A1 PSMB4 ADRB2 AP1AR RASIP1 YWHAH PSD RPL22 ACTR2 EGR1 PTPN4 PISD SSH3 PHACTR1 KLF9 OSBPL9 VDAC1 FAT2 TMEM101 SSR3 CADPS2 SRM DMP1 PHPT1 TLR1 SDCBP FUNDC1 TMED9 EIF3I CD68 NOL10 HTR2C VBP1 EID1 CDH2 SUMO2 TMSB4X RPL14 NDUFV3 RPS4X SYN1 THY1 HNRNPK PIN1 MATR3 SLC25A3 PRKAR1B GCSH CBLN3 GBP7 PLEKHB1 FDPS VOPP1 YWHAG SLC39A10 WNK1 PLEKHA3

Column: 41598_2019_42485_MOESM3_ESM.xlsx-Table_S5_xlsx-Unnamed_17
Caption: (http://www.informatics.jax.org/downloads/reports/index.html). More detailed information on these homologous genes can be found in Supplementary Dataset **3**  Dataset 2
Genes (462): TOX VLDLR DNAJC15 GPR87 MUC13 KYNU CD53 AHSP CDK1 UQCC2 OXNAD1 RAMP1 NUCB2 MED11 EBI3 HEY1 F11R WDR47 H2AC4 BHLHE41 PCDHB16 SDHB CDC25C ANPEP BUB1 ZG16 NUPR1 RUMY1 TMED4 TUFM ITGB3 DMAC1 BMP4 ALDOC UHRF1 ERN1 CENPA BET1 HDDC2 BCS1L FHDC1 CDK2AP1 GPR183 DENND4A MRPS21 NRG4 GPR84 MAGI2 TLCD4 PDGFC NRK ABCA4 HORMAD2 SELP LTB BTG2 GIMAP7 MAGEA3 NDRG1 TMEM47 TRIM56 PLSCR2 CHRM3 BMPR1A FYB1 LY9 SERPINI1 CHAD LSM5 SOCS2 THAP2 RNASE6 PLEK KRTAP5-2 ECT2 MACROH2A2 GCH1 UQCR10 GGH MRPL50 JAM2 MYOF EGR2 FTHL17 KCNIP3 COPS4 RACGAP1 MYH10 OTULINL TRPC1 SLA SPATA24 RFC2 HSCB OSER1 EFCAB7 ITM2A MED21 RHAG RARRES1 PRIM1 ANXA2 FFAR2 MRPL35 MCM7 ARHGAP29 FLT3 PTPRK ISL1 CD52 FABP5 CLEC1A ART4 GPR63 ARHGAP30 RDH10 KAZALD1 MAOA NEFH DOCK9 TDRD9 CLEC9A LRP12 ADRB2 UBE2R2 SCRN1 SPART IL2RG CTSS TSLIG1 IFT25 RALA ATP10A CCNE2 LIG1 ROCK2 KDM5D MMP14 ARPC5L TACSTD2 GMNN ITGA6 TMEM107 MYL10 RORB NDUFA3 TSPAN8 PRDX4 NDUFB6 THBS1 MAB21L2 SLC25A19 IL36R MAMDC2 CASP4 GRIA3 NUDT11 EBP FAM169A MRPL13 IGSF10 NAALADL2 ALDH1A1 TTK CNOT9 PTGR1 HELLS IL1RAPL2 TNFSF10 GEMIN6 COPS3 MND1 NUDT1 MLLT3 PDE7B MRPL20 IFT22 FAP NDUFB9 SPIRE1 PSMG2 CCL2 TAL2 ADGRL4 S100A9 ITGAM CYSLTR2 CHCHD3 RUNX1T1 CDK6 DTL MAGOHB SPAG5 TBC1D32 FDPS COMMD3 UBE2A EMCN CD86 CLCA2 TIPIN ZBTB20 ST6GALNAC1 YKT6 MCM5 CENPW GMCL2 AS3MT ARHGEF28 SULT1A1 KRTAP5-3 RNPEP FIGNL1 DDX39A SATB1 MTHFD2 LONRF3 AMPD3 CEP57L1 PTGER4 ST3GAL5 GP5 TMEM69 SYTL5 SGCE LY96 GSTM2 LDB2 IDI1 GINS1 EGR1 NUP35 PRCP SELL RPA3 TCEANC2 TMEM243 PAK1 UQCRQ SMARCA1 CAMKMT RRAS2 FKBP14 STX8 CENPK TRAPPC2 NFYB HPGDS POLR3C CD34 PRADC1 NFKBIZ PGR EMC6 IMPA1 STOX2 SBSPON CCRL2 BEX2 NFKBIB ENPP5 SFRP1 TEN1 GLRX CLEC12A POLR2J SPACA1 GLRX5 COX16 GSTM1 CENPH TMEM147 DDX3Y GDAP2 TSTD3P NME4 SNRNP25 UXT DNM3 VWF SMARCB1 CEP55 HOXB8 PCBD1 EHD3 ALCAM LPL CLCA1 CSTB SEMA7A NCKAP1 XRCC5 TOMM5 CENPI TNFSF9 DHRS7 TEX38 STIL CAPSL HIGD1A CDK2 TMEM128 CPNE8 HSPA8 PHETA2 ELP5 TM4SF1 ECSCR MYO1D ARHGAP4 MMRN1 EHD4 PHLDB2 IL12RB2 SERPINB9 MAP1B DEFA3 OSMR AHNAK2 PBK THYN1 PARVG FSCN3 LGALS1 POLR2D EEPD1 ADGRA3 IL15 PLXDC2 H2AC6 VPREB1 FETUB CD69 PLSCR4 PRMT1 TYROBP DEGS1 FBXO5 ZFP36L1 LYRM7 UTY NUP133 CENPP RIDA PBX3 DHFR SF3B5 SLC14A1 TMEM215 KLHL4 CD55 BRIP1 VEGFC NR4A2 CLEC1B PLSCR1 PLAC8 CKS2 CD74 ARHGAP15 PTGS2 GNA15 USP10 CTNNBL1 BAG2 AKIP1 STOM POLA2 GDPD3 KNTC1 LBH MRPL32 THAP6 RAD51 ERCC6L DLGAP5 CHEK1 RNASE12 CLU CAVIN2 CLNK BNIP3 TSPAN5 HNRNPA3 ADGRG2 GPR65 TC2N CCT3 SHCBP1 WDR5 CCDC112 CD37 TSPAN6 ELOVL5 CLEC12B P2RY10 FAM184A GSTA4 IL18R1 IGF2BP2 PEX1 GSTK1 DSCC1 CDC25A SNRPA1 DRG1 CCDC43 TST MCM6 SERPINB8 SPC25 MYO1E BHLHE40 PTPN7 UTP18 PRKCA RFC4 SNRNP27 NCAPG POLE PGRMC1 TPX2 LHCGR CD48 LPAR6 OSBPL8 GDA NOVA1 MILR1 PBX1 MGST1 CCDC82 PLCL1 CYP11A1 TSEN15 LRRN1 SCD5 FHL1 P2RY13 NENF CD36 RBP1 MTBP THAP1 RER1 UMPS NEO1 SRM TAP1 ZCWPW1 SLC16A4 STARD3NL CSF2RB NEIL3 SELPLG CRIP1 H4C8 CCNG2 AK4 HEXD UPP1 NCOA4
